Paper: PMC8650718
Gene lists read by software from the paper's tables and supplementary files (Rummagene). Names were converted to human gene symbols, whatever the organism studied; row order is not kept.

Column: fimmu-12-740933.nxml--Unnamed_0; fimmu-12-740933.nxml--Analyte; Table_1.xlsx-Supplementary_table_2-Supplementary_table_2_Differences_in_inflammatory_mediator_concentrations_from_plasma_sputum_and_whole_blood-stimulated_supernatants_over_time
Caption: in patients with severe lung damage only (rho = 0.26, p = 4.10E−02) ( **Table 3**)  Correlation between neutrophil count and analyte concentrations in plasma for patients with different degree of lung damage (CXR) and Mtb load (GeneXpert) at baselineMildrhoMMP1MMP3MMP8MMP9MPOS1000A8S100A9IL8IL10IL12/23(p40)GM-CSFTNFIFNγ
Genes (9): CXCL8 IL10 MMP1 MMP3 MMP8 MMP9 MPO S100A9 TNF

Column: Table_1.xlsx-Supplementary_table_1-Supplementary_table_1_Differences_in_plasma_and_sputum_inflammatory_mediator_concentrations_between_males_and_females
Caption: p = 1.00E−02, and p = 1.90E−02, respectively even after adjusting for sex ( **Supplementary Table 5**)  Click here for additional data file
Genes (10): CXCL8 IL10 MMP1 MMP3 MMP8 MMP9 MPO S100A8 S100A9 TNF
